Paper: PMC7298775
Gene lists read by software from the paper's tables and supplementary files (Rummagene). Names were converted to human gene symbols, whatever the organism studied; row order is not kept.

Column: 12890_2020_1212_MOESM1_ESM.docx-0-Nearest_gene
Caption: We assessed the cross-sectional association of lung function (FEV**1**)  Additional file 1. Supplementary File 1
Genes (87): TRIM66, POC5, GALNT10, STXBP6, SMG6, TMEM18, KCNK3, CADM2, HSD17B12, NEGR1, LMX1B, PRKN, UBE2E3, MAP2K5, CREB1, PGPEP1, AGBL4, ERBB4, TAL1, NAV1, RPTOR, ADCY3, OLFM4, ZC3H4, IFNGR1, BCDIN3D, TLR4, RALYL, GBE1, MC4R, TCF7L2, NLRC3, EHBP1, ZFP64, TFAP2B, RABEP1, INO80E, KCTD15, CALCR, HIP1, CCDC171, RASA2, ZBTB10, USP37, GPRC5B, CBLN1, NT5C2, ETV5, MTIF3, FPGT-TNNI3K, LRP1B, HHIP, NRXN3, KAT8, RMC1, FUBP1, MTCH2, CADM1, ASB4, GNAT2, GRP, QPCTL, TOMM40, DMXL2, GRID1, SBK1, PRKD1, CLIP1, PTBP2, ATP2A1, SLC39A8, HIF1AN, GNPDA2, EPB41L4B, BDNF, LINGO2, SCARB2, FHIT, SEC16B, FTO, RARB, ETS2, HNF4G, ILRUN, ELAVL4, FIGN, FOXO3
